Source: Rummagene, which extracts columns of genes from supplementary tables. Genes are given as human symbols even where the study used another organism, and not in the table's order.

Genes (10): ADD3, CA2, HS6ST2, ID4, IMMP2L, SASH1, SCIN, SDC2, SLITRK6, TCN1
Column: v1.xml-Table_1-Symbol

Paper: PMC2868383
